Gene lists read by software from the paper's tables and supplementary files (Rummagene). Names were converted to human gene symbols, whatever the organism studied; row order is not kept.

Genes (5): CYP1A2, CYP2C19, CYP2C9, CYP2D6, CYP3A4
Column: 204_2025_Article_4071.nxml-Table_1-CYP_enzyme; 204_2025_Article_4071.nxml-Table_3-CYP_enzyme

Genes (25): ACOX1, AHR, CD36, CYP1A1, CYP1A2, CYP2B6, CYP2C19, CYP2C9, CYP2D6, CYP3A4, FASN, INSIG1, MLXIPL, NR1H2, NR1H4, NR1I2, NR1I3, NR3C1, PPARA, PPARG, RARA, RARB, RARG, SCD, SREBF1
Column: 204_2025_4071_MOESM2_ESM.xlsx-DIF_LOW-Probe_ID; 204_2025_4071_MOESM2_ESM.xlsx-DIF_HIGH-Probe_ID; 204_2025_4071_MOESM2_ESM.xlsx-MDP_LOW-Probe_ID; 204_2025_4071_MOESM2_ESM.xlsx-MDP_HIGH-Probe_ID; 204_2025_4071_MOESM2_ESM.xlsx-D_M_1_1_LOW-Probe_ID; and 5 more

Paper: PMC12367838
